Gene lists read by software from the paper's tables and supplementary files (Rummagene). Names were converted to human gene symbols, whatever the organism studied; row order is not kept.

Genes (9): NQO1, MTRR, IFNL3, C9, DHODH, SLC6A19, UMPS, GSTP1, LRP1
Column: TCA-14-940.nxml--Gene
Caption: to find any germline pathogenic variants shared between the relatives (parent–offspring and sibling–sibling). Table **4**  Germline pathogenic variants shared by patients in this studyGSTP1LRP1DHODHNQO1IFNL3UMPSSLC6A19MTRRC9

Genes (53): PTPRD, SDHA, EIF2AK4, UHRF2, BEST1, PTPRA, NPR2, RNF213, SCAI, EPS8L2, LSM12, PDE11A, SAFB2, NDUFV2, IGSF3, NFIB, SMCHD1, DOCK6, INTS6, DGKZ, CCM2, NSUN2, TARS2, DHX9, MPDZ, HIVEP1, GGNBP2, CDK17, BRIX1, LIFR, TUBB2A, FSIP2, ASPM, SEC63, AIP, SYT7, ARHGEF11, CRYAA, DNAJC2, USH1C, PDS5A, AP4S1, ITGA8, NFAT5, PSME4, PBRM1, CDC37L1, HYDIN, RHO, N4BP2L2, TTN, DHODH, ZMYM2
Column: TCA-14-940-s001.xlsx-suppl_table3-Unnamed_5
Caption: Corp., for which NovaSeq 6000 was used (the output summary is presented in Table **S1**)  TABLE S1. Summary of exome output in this study. TABLE S2. Summary of exome sequencing of 17 non‐cancerous tissues in this study. TABLE S3. Potential pathogenic variants in the germline of our cases. TABLE S4. Summary of somatic variants of lung cancers in this study. TABLE S5. Summary of mutational signatures of this study  Click here for additional data file

Paper: PMC10067361
